Gene lists read by software from the paper's tables and supplementary files (Rummagene). Names were converted to human gene symbols, whatever the organism studied; row order is not kept.

Genes (2123): RNASE4, CUEDC2, ADNP, FAM111B, CYTIP, PRR15L, ICAM2, AUH, S1PR1, ZC3H12A, AQP1, LAMB2, ING3, LY86, TNFSF10, WRN, CDK17, NRP1, MANBAL, TM7SF3, SMAD1, ARHGEF7, INSIG2, CD36, CEBPB, RHOJ, H2AC17, G3BP2, PITPNC1, BAHD1, SMYD2, AIM2, NDUFB3, DDX17, ANAPC10, ACOT7, HLA-DRB1, PLXDC2, HAPLN3, ZNF467, ANXA5, HAT1, TRIM31, ZFP41, GGNBP2, PAQR4, LRP10, SPTBN1, NCK1, TM4SF18, FLT1, IFITM1, HSPA5, KDM2A, EXOSC2, EEPD1, TMEM216, INTS6, IMP3, PIGV, ID3, ROPN1B, PRR13, CYP51A1, AMD1, PTGIS, SLAIN1, BHLHE40, CALU, GPR35, CAB39L, TMEM101, TMEM128, TNPO1, ABCF3, DLG2, CS, RPP38, SORBS2, ZZZ3, ARPC3, DDIT4, LIMCH1, FAM120C, EML3, KLF13, STAT6, SERTAD1, CD74, AQP8, ATM, CLEC1A, DNAJB9, DOCK6, TRIM28, MTUS1, CCNB1IP1, KBTBD2, TPX2, ELF1, SLITRK2, SAMD14, HSPA4, XDH, TNNT2, SLC43A3, RAI14, PLEKHO2, VSIG10, RFX1, TIMP3, PLSCR1, ARFRP1, GNG11, SLC44A3, GJA5, CMC1, RALGAPA2, ZMYM2, GPA33, WDR70, MPRIP, ZNF195, YJU2B, SIPA1, TLL1, MAP2K5, DGAT1, CDC42EP3, ITSN1, BICD2, TACC2, ADAM15, SEC62, PCK1, POLR3H, STAMBP, KRT10, AFF4, RPL36A, MGAT1, IER5, TOB1, GBP2, JPT1, CSDE1, CSNK1A1, GRAP, PTCH2, TMEM204, TMTC1, APOL2, LDLR, GCHFR, ZNF638, SEPHS2, MRPL37, FBP1, AAAS, WDR82, NRN1, ADAM9, SOCS2, ISOC2, APCDD1, KLF6, CD1D, JAK1, VCF2, ZNF511, TSPAN11, LCN2, LY96, LRRC70, ARPC4, RNF181, A4GALT, SDC1, RWDD3, RPS6KB2, IARS1, HNRNPH2, CABP1, FERMT2, FRMD4B, FEZ2, CSNK1D, SLC23A3, CLIC2, DLG1, EPHA10, MAX, RAB2A, CD34, HEPH, CASP8, RAB31, SEC11A, MAPK10, GOLGA7, ELOVL5, IKZF2, H3C3, FABP4, TMPRSS4, MFNG, TRAF7, LMO2, CCN2, ECSCR, SHANK3, FAT4, COPZ1, NDST1, EIF4G1, PREX2, NUB1, CFH, MYL12B, UTP18, PEPD, SIRT3, PIM3, HSPA2, DOC2B, FAM107A, NLK, HSP90AA1, GMDS, LMBR1, B2M, ECE1, BCL10, FRMD4A, ZNF436, PARD6B, UBQLN2, RAB11FIP1, COL15A1, PRICKLE1, SCARF1, HERPUD1, SOCS3, PSMD6, GAK, SELE, HAS1, CHST1, AKAP1, AP1S2, GPSM2, MYO3A, ZNFX1, SCAMP2, CYP4F11, UBE2V2, TMSB4X, ZNF816, CRBN, EPB41L1, TINAG, TNFAIP1, HIGD1B, ZEB1, PCBP1, XRCC6, MACF1, SRSF10, PLS3, ZFP36L1, IFRD1, PSAT1, GPR160, IGF2, SAT1, DUSP10, IL6ST, ITSN2, LMAN1, DUSP4, LOXL2, INSYN2A, CAPZA2, NINJ2, TTLL5, PECAM1, PTRH1, RAB13, ATP6V1C1, DEGS1, PDGFB, ISYNA1, SPA17, IFI44, EEF1E1, ZC3H15, NAPA, EMP1, ZNF574, KCTD5, HDAC7, VIM, TLR3, LRRFIP2, SNX11, JAG2, TJP2, THBS1, NANOG, H3-3B, ZHX1, RAMP3, VIL1, KAT5, PLS1, MRTFB, F8, TAP2, LAYN, CIRBP, NDUFS8, SHROOM4, CMTM6, RAB6A, LMNA, PPP1R10, E2F1, STARD3NL, DST, JAM2, PHYHIP, MRPS22, PARD6A, TK1, BRD3, RFX5, TMEM92, GSDMD, MALL, YBX1, GCNT1, RSAD1, FBXL7, OPN3, SYVN1, TPM1, SPECC1L, TNFAIP3, ARMCX2, CLDND1, KLF8, ATP6V0E1, FXYD5, DBN1, ZNF267, WFS1, CHCHD6, TENT5A, SIN3A, CALD1, CALCRL, CGN, SPART, NDUFB6, NUDT5, LHFPL6, ABCA2, COMMD9, MYO1D, PTPRE, RIN2, ANGPTL2, CAMP, PHACTR1, GJB1, ALPK3, CEACAM7, PLVAP, PLEKHF2, CYB5R3, HLA-E, COQ9, DNAJA4, NFKBIZ, WEE1, THSD7A, EPS8L2, IFI27, TRIT1, FEZF1, ACTN1, CAPN1, GAB3, ACVRL1, ADD1, ZBTB35, MAOA, CFL2, BDH2, LIAS, LTA4H, ITPR1, SF3B4, LITAF, PDLIM5, TSPAN31, BMX, CRIM1, MCM7, RAB7A, OPTN, ETFB, PAFAH1B2, PIK3R3, DOCK9, PLK2, DUSP5, CD200, SNRPD1, RHOC, SLC25A1, STIMATE, FLOT2, ATF3, MAPKAPK3, CDC37, VOPP1, PRR15, LSM6, GLI4, WDR43, MAST2, DPP4, SLC22A23, GMPS, CTSB, NEDD9, RAB34, CDX2, NDUFS3, USP37, LRCH1, THBD, TRAPPC3, ANXA2, GPBP1L1, MPZL2, DDIT3, TEAD4, ATP8B2, FITM2, ARGLU1, IRF9, HSF2, CLK3, KLHL2, YIF1B, SLC10A6, NR2C2AP, SOX5, YY1, SLC16A7, SOX18, KIFC1, RPGR, HLA-C, TMEM109, CCT7, MYO1E, ENOX2, ANO10, PHLDB1, RAB1A, NR4A1, GPX2, ZFP36, GINS2, ANGPT2, LIMS1, EHHADH, EBPL, ETS2, CXCL12, RBPMS, PCDHGC3, SLC44A2, IL32, FNTA, CD81, ICA1, ANK3, CALM1, ACTG1, RNF43, HSPA12B, TOB2, F11R, CDKN1A, NASP, VPS37B, HNRNPH1, GPC6, SVIL, MAP3K11, ETF1, DNMT1, FCGBP, KLF5, WDR81, GGT5, PODXL2, DPP8, DPAGT1, ZFHX2, ZNF449, DRG1, PPP1CC, IDH2, DLC1, METAP1, SLC3A2, GATM, NSUN2, E2F6, GALK1, TMEM11, CA6, TTC28, GULP1, SMC1A, SLC16A5, PTP4A2, DUSP12, NFE2L2, DPCD, AGPAT1, GYG1, KCTD20, FAM3D, ASF1A, TINAGL1, WDR7, UBE2T, PCNA, GCNT3, MYL6, HLA-B, UGP2, CLDN4, DPYSL2, SOD2, LPP, OCIAD2, FIS1, ARK2C, TCEAL4, ZNF10, ZFAND6, CYB561, UBL3, TRIB1, CTHRC1, CEACAM6, MAPKAPK5, CCT6A, CWF19L1, EMCN, ZNHIT6, PDLIM1, FRYL, HGS, HIGD1A, CHST11, EIF3H, SNRNP40, FAM120AOS, ITPKB, TMEM167A, COX15, PRKACB, DAB2, PCGF3, STAT2, TMEM91, MYBL1, TPD52L1, ARHGAP28, RAD21, STAG3, FAM133B, CDH17, TNXB, LDB2, DYSF, GASK1B, UBE2E2, CCDC3, PPP1CB, VMA21, CCNH, RHOB, CENPK, RND1, HEXIM2, CNRIP1, PNO1, TM9SF4, VAT1, DDOST, YTHDF3, AHCY, PLD3, UQCRQ, MTMR2, SEC22C, OCLN, EED, RGS19, ZNF521, ZYG11B, CNTNAP2, MLPH, EIF2S1, IL34, PEX19, DHRS3, TMSB10, CSRNP1, UBC, SMARCB1, LRATD1, ENPP1, DAXX, ANXA1, HSPG2, GPAA1, LGR4, DYNC1H1, NLGN1, UBE2D2, SFMBT2, CHMP2A, SDCBP, PTPN22, SH3RF3, PRKAR1A, ARL2, CDK2AP1, RDX, PELI2, AVPI1, ADAMTS1, ID1, ETS1, COL18A1, RNF4, ATF6B, PSAP, CHKA, WASL, GNB1, MPV17, CLDN14, XRCC5, ITM2B, HOXA9, CD24, MSL2, CEACAM5, ZFPM2, RDH13, SRI, BAZ2B, LASP1, SSNA1, PDGFRA, KRT8, ESM1, TM4SF1, SEMA4A, YRDC, PPP1R1C, ID2, HLA-DPB1, PCGF2, CAV1, CIB1, UQCRFS1, IFITM3, ASPM, INSC, CETN2, RNF213, PEAR1, PRMT1, CALCOCO2, MYBL2, MYO1B, DSG2, HIP1R, STX5, FILIP1, TGM1, CYTL1, ODF2L, HHEX, NMI, FSTL1, ZZEF1, LPCAT3, CKB, ANXA11, RPN2, CDHR2, KLHL7, NECAB1, LEKR1, MRPL44, HSPA1B, TBX20, RNF7, GGT6, FASTKD4, PRKCH, PTCHD1, TSPAN7, MGST2, DEDD2, HLA-DMB, STX12, BNIP3L, YPEL5, ST14, G3BP1, EGLN2, BEST3, YIPF5, S100A14, BCOR, RNASE1, SLC35A3, RCBTB2, SLC22A17, ARPC2, MAFK, RELB, KRT18, OSMR, RPS16, UMPS, MLX, PSMC6, PPRC1, TGFBR2, RRP9, FOS, CLDN5, SERPINH1, KLK1, FOSL1, APP, STAT5A, UBA52, NFKB2, NRBP1, NOS3, SLC35B1, HIVEP2, ASB4, TMEM200A, SRGN, CYTH2, CKMT1B, DDHD1, ABHD12, GLRX3, ZRANB1, PLEKHM1, IL18BP, LMO7, MTHFD2, FANCG, PSENEN, CSE1L, GIMAP7, TMEM88, REL, FOXP1, PDX1, RPL32, FAP, SP3, STING1, PAK1IP1, MSX2, CASZ1, FKBP14, KLF10, MKKS, HDLBP, ATF1, POPDC2, COPB1, RSRC1, SPSB3, COL25A1, DUSP6, UNC50, SLC35D3, BMP6, TUSC2, COG5, WDR1, TMBIM1, MVP, NXT1, TIMM23, LUZP1, MCM5, ANKRD12, GDF9, TAX1BP3, CPXM2, FBXW5, LAMA3, OTUB1, KDM2B, HMBOX1, UACA, CDCP1, SNRPB2, NDRG1, JAK3, SRGAP2, TAOK2, RIOK3, NHSL2, TTC33, DYNC2LI1, PEX2, MFSD1, PAIP2, CSGALNACT1, ACOT9, KDELR3, TMEM54, ARHGEF15, HHLA2, RAB5A, TBC1D1, CYYR1, NMUR1, IFI16, CTSE, ATP1B3, CCPG1, ABCB1, YWHAZ, TM2D2, NUP93, ARVCF, SERTAD3, RRS1, SGK1, SIX4, EAPP, CBR1, TMX2, GJB3, TNFRSF6B, NEUROD2, HEG1, STT3B, ALOX12, DMBT1, TC2N, PXDN, ZCCHC24, HPGD, TNFAIP2, ATF4, PREB, TBC1D8B, MEF2C, QRICH1, MAP7, NPNT, ANKRD37, CST3, MTF1, SPINT2, SCRG1, ST6GAL1, TRIB2, TIFA, SAP130, NEDD4, YPEL2, MCM3, CRLS1, GTF2F2, RERE, ELF3, EPS8L3, USP5, SPDEF, NTAN1, TRAPPC1, VASH1, RICTOR, CHURC1, CARD8, TLE4, ZNF875, DKK4, HSPB8, MGP, ZNF644, REXO2, NUAK1, H4C3, PODXL, BUB3, SKP2, PTPRF, RAD51, SNCG, ACSS2, FAM167B, IGFBP3, TRAPPC5, PAM, CAVIN1, FPGS, ZMYND11, PLOD3, NCOA4, SPHK1, ARIH1, CSNK2A1, CCNB1, LBH, KCNH2, UPP1, AHR, BAMBI, ATP2B4, HLA-DQB1, OGFR, DCXR, WDR3, SDCBP2, AHNAK, FSCN1, RPS14, ZNF749, RAB11B, TUBA1C, SLC39A1, UTRN, NR3C1, OXA1L, CCDC43, DOK5, NFATC2IP, CSNK1G2, INCENP, BDH1, CLDN3, STAT3, SLC38A2, RBMS1, PELO, STAB1, SOX17, CAPN8, ZFY, PRAF2, LSM4, RBM20, IVNS1ABP, BST2, SH3BP5, RNF10, BICD1, OVOL1, PTPRO, KLRK1, BTBD19, SLC41A1, CCN1, STC2, MAP1B, IFT56, MANEA, TAP1, NES, GSK3B, RGS12, VASP, ARMCX1, RPAP1, PHACTR2, EPAS1, ADARB2, MID1IP1, PANK2, FNDC4, APLNR, TMEM97, GPRC5C, AGR3, CDC26, FOXA1, KLHL5, TMEM218, AMPD2, PROS1, TOMM40, CLIC4, PHLDB2, TNFSF4, GINS4, CEMIP2, CLN5, CTNNB1, STARD7, KIF5B, SCOC, ERRFI1, CA7, SPRY1, SLC39A8, HIBADH, ASB9, IFITM2, INTU, GRN, MPZL1, THSD1, LIMA1, CYP2W1, ANP32E, CNOT2, LGALS1, GPRC5B, SOX7, SATB2, NOSTRIN, ABHD11, MUC4, SERF2, HECW2, SUMO4, LAMC1, COPS7A, DIS3L, OLFML2A, PHC2, IL2RG, DENND11, SAMD9L, QKI, SYBU, SEC14L1, UGDH, ESRP1, TGIF2, DAD1, TCP1, TFE3, LHFPL2, CDC42SE2, SHE, SH3YL1, TJP1, HCLS1, CILK1, DOCK4, TMEM184C, ACO2, ARL8A, PALMD, TMEM69, FAM117A, HEXIM1, BDKRB2, KLHL25, SLC39A5, MLLT1, ZNF703, FGF23, HMGCR, ARHGDIB, PLCB1, MT2A, PRCP, GUK1, FEZ1, NDFIP2, NR1I2, BLVRA, NFKBIA, PRSS3, PDIA3, LIPA, DCN, MACROD1, DCLRE1B, SH2D3C, ACAA1, CREB5, BSCL2, DIAPH1, CD63, NID1, MRPL1, ARL15, PMP22, SQOR, DUSP19, TMPRSS2, APLP2, TPRKB, ZNF502, TUBB2A, ENTPD1, CNST, SCG5, KLF7, CXCL3, P2RY2, MTPAP, SPRY2, ANAPC7, CLPTM1L, CBFA2T2, ORC4, NDUFAF3, IER3, HSPH1, GRTP1, IL17RA, PTTG1IP, HTRA1, FLII, PDLIM2, COX5B, LARP6, ACSBG1, OAZ2, VDAC1, SHISA4, CCL14, RABAC1, SNRK, RASIP1, SH2B3, PLXND1, GTF3A, FAM174A, SELP, LAMA4, STC1, SOX13, FN1, FBXO32, SLC39A14, UGGT2, MBOAT1, OPA1, SAMHD1, SIGMAR1, R3HCC1, TBCEL, PTP4A3, UNC119B, BCL11A, DUSP1, ENPP2, BAIAP2, NEU1, PELI1, ZNF219, TGM2, SCNN1D, S100A3, JAM3, BCL6B, ELP2, SRRM2, PCDH17, DDR1, RAPGEF4, MESD, SPARCL1, GPHRA, SLC25A17, ABT1, LSR, TIMP4, KLHL28, KRT19, TRIM69, ZNF565, MMP2, SDF2L1, RNASEH2A, LGALS2, PDE4C, CHD2, HSD17B2, LZTS2, RASSF7, SNRPN, CBLB, RAPGEF3, ARHGEF9, ANG, PROCR, UCP2, ABTB3, ETV4, LARP4, CCND3, ABL2, ANXA4, DCHS1, HLA-DPA1, ATP5F1D, EPDR1, PDCD11, ARHGAP31, DSTN, USP43, EBF1, VAMP5, ANXA6, CENPH, HERC1, COPE, IGFBP4, KIDINS220, CRIP2, COL4A2, POLD4, NHERF2, PODNL1, PJA1, TFPI, SLC20A1, PPP1R15A, GTF3C2, SNURF, STOM, CNKSR3, ZXDA, CASP4, RFESD, GABARAPL2, SCARA3, PRRG4, LAMB1, RASAL3, USP39, SPOP, TIPARP, GPX3, CHST12, GALT, FGD6, DPYSL3, KLF4, AKAP9, DTNA, GFI1B, COL4A1, MRPS34, PITPNA, HLA-DQA1, POLE3, EGR1, MUC1, SLC67A1, CORO1B, ITPRID2, IL17A, TSPAN1, NOB1, DCUN1D5, LGALS3, BTG1, MYH10, CDHR5, TIMP2, CDC42EP4, VWA1, ACADVL, KCTD12, ESCO1, PSME3, WSB1, UBE4B, SLITRK5, LRRC3, ANAPC11, APOL1, STIMATE-MUSTN1, CDK6, CFD, IRF6, NDEL1, HSPB1, SHROOM3, CARHSP1, PTMA, SERINC2, APOL3, CD93, ASAH1, MSH2, PLAT, SCAMP1, CADPS, CENPV, SPTLC1, HNRNPF, TFDP2, RND3, NPDC1, ECHDC1, SLC25A25, RASGRP3, MEOX1, SMAGP, FYN, RAPGEF5, RDH10, RASA4, FKBP1A, CLTC, SNPH, PICALM, DUSP14, CAPN2, FOXD4L5, RPA1, HLA-F, NUP88, ITGAV, ARMCX3, PPP1R16B, POLR2J, PDCD4, RPS9, TEX264, DCTPP1, SPG21, SFRP2, CLEC2B, HSPA8, PLK3, CPNE8, HNRNPH3, PRPF40A, TNFRSF10B, ACVR2A, KATNAL1, RPL24, CAST, KRT20, SLC39A13, ZNF281, DNAJB1, ITGA1, ELF5, ADAM28, MED27, TRIM45, TMEM161A, TANC1, RIPK2, NR4A2, RHOH, FXYD3, HRH2, PDLIM3, GLT8D2, ARL4A, KIRREL1, MYCT1, OS9, GJA1, ADAMTS9, ERG, MATR3, PTK2, TIE1, PTMS, ARPC1B, HYAL2, SHC1, MGLL, EHD3, ENC1, PHLDA2, MTFMT, CAV2, EBAG9, HNRNPL, WDR48, TMEM47, ADIPOR1, TAF13, ZMYND19, FBN1, FKBP5, CHRNA7, WARS1, NCAPG2, PDLIM4, ESAM, PRRG1, TPM4, ASAP1, SLC4A8, ABHD2, BMP4, AGMAT, WWTR1, INPP1, POGLUT1, EMP3, MYL9, CKMT1A, POU2F3, MUC13, KDELR1, SMG7, TSC22D1, NEK10, BRD2, BMPR2, DDX21, NT5DC1, MTX3, MYO10, PIK3C2B, TMEM167B, PDLIM7, DHX15, ARHGAP29, ERN2, SERPINE2, ANKRD28, SPINT1, APOM, DERL3, IRF8, RBM23, LGALS4, MEF2A, POLR2A, INPP4B, NFYC, CASP6, PHKG2, KDR, SLC44A4, NOTCH4, FBLIM1, LAMA5, CSRP1, MBNL2, RGS3, LIFR, APPL2, ABCD4, ALAS1, SRSF1, POSTN, NAV1, CLEC3B, RPL10A, CD40, LAMC2, LARP1, SOCS4, RHBDL2, CCNL1, LETMD1, LHX6, LAMB3, LARS1, PEA15, NFATC2, RBM39, PRELID2, CYC1, RCHY1, ARID5B, ESYT2, IGFBP7, AZIN1, CAVIN2, UBR7, CXCL16, IFNGR1, DCTN2, TGFB1I1, CDC27, MSRB3, NOTCH2, MLF1, CREG2, AP2M1, PBXIP1, MAST4, TNFRSF21, PRELID1, MBD4, BEX4, ZBTB16, NELFE, TNRC6A, SLC2A1, TGFBR3, RAE1, SNAPC5, PPFIBP1, PTTG1, JUP, PDE4D, TRIM29, MAGEH1, A2M, MFN1, SLC16A13, MED6, TSPAN14, EMP2, MORN2, SNX18, RAMP2, XBP1, SEMA6A, IPO11, TWSG1, RBP7, MAL2, TRMT1, NR1D1, HBEGF, LCTL, ARF3, RBM47, FGF7, ITM2A, TSC22D3, AHCYL2, KCNK1, RGS16, TPP2, CCDC69, G6PC3, ENO3, RIPK1, COG2, DDX5, PPP1R2, PRKAA1, ANP32A, UBQLN1, STARD13, SERPINE1, MAT2A, QPCT, CD300C, ADAMTS4, KRT23, MYADM, ERI2, TRPM3, HEY1, TM4SF5, CCL20, THY1, LAD1, ABI3, ENG, TNFRSF4, GIMAP1, NINJ1, SCRN2, LYG2, CX3CL1, EIF4A2, CAPG, MSH6, MCTP1, PROM2, HMGCS2, STAT1, VAPA, LLGL2, RAB14, IER2, ATAD2, BCAP29, ITIH2, SRD5A3, TAGLN, TSPAN5, GDF15, CCND1, CFLAR, CFI, LAPTM5, ESYT1, ELOF1, CA9, VWA5B1, PFN1, HMGN3, ST6GALNAC4, SLC6A9, MCAT, CSF2RB, TMPRSS3, SCCPDH, HLA-A, TCF4, NUBPL, DDX47, PDK4, EGLN3, CLEC16A, CNOT10, RNF31, GIMAP5, ANKRD11, LMCD1, NFKB1, ACTB, ANKRD10, TUBA1A, ELK3, SLC17A4, CNOT12, NOLC1, FGD5, XIAP, HLA-DRA, EIF2S3, ANXA7, GBA1, HES6, TXNIP, C1R, ZSCAN20, PAPSS2, PHYHD1, TAGLN2, CD2BP2, TSG101, CHD4, PTPRS, MOCS3, TNFRSF1A, SF1, FGF10, DCAF8, ACTR2, SERPING1, CUTA, GIMAP8, EZR, SLC9A7, NFIB, GYPC, PFDN5, KREMEN1, DHCR24, SYNPO, VRK1, SCNN1A, PSMD11, EEF1D, ROBO4, USP9X, MRPL10, GPX8, NFATC1, AKAP13, MUC12, GRAMD1B, ARL6IP5, QSOX1, LXN, CYP3A5, ATP1B1, USP7, FCGR2B, FCN3, SLC35A2, FAM171B, ITPRIP, FHL3, CCL2, TAX1BP1, PRH1, VBP1, BRD4, SEC31A, VPS29, ATP13A3, SS18L2, DCUN1D4, H1-6, CHIC2, TRA2A, MSX1, IRF1, GMFG, PUS3, TUBB6, MACROH2A1, MAP3K3, TMEM50A, MBNL1, PALM2AKAP2, MID2, PYROXD1, ZNF80, MSN, GCH1, MLEC, GIMAP4, GTF2B, TEK, SIRT6, PRSS23, SNAI1, LRRC8C, VEGFC, VEPH1, RBBP8, SERINC1, FLI1, ADAMTSL3, FOSB, DNAJB11, EPCAM, CLINT1, SACM1L, MYL12A, CCDC80, FABP1, YES1, DNAJC25-GNG10, MAN1A1, GNAI2, CDC20, CNN3, ZDHHC3, RASGRP1, JUNB, NR2F2, AKR1B1, TMEM138, PDK2, GSN, RBM17, BCAM, PRKRIP1, MACROH2A2, HNF4A, CSTF1, FBXL14, ARAP2, PTPRM, RUVBL2, PPP2R2A, CLEC4E, ARPC5, ATP9A, CD55, ANO2, SPATA4, RTN4, GAB2, GRB7, ALPP, EEIG1, TMEM176A, IGF2R, RFTN2, PEDS1-UBE2V1, PIGR, SNX3, RASL11B, PRR5, AFAP1L2, RCAN1, SDF4, ZNF366, CREB3L4, NCOA7, LCP2, SRSF3, ZBTB20, ZNF311, PDGFD, CENPN, GNB4, GALE, BTG2, PDE2A, VGLL4, WDR75, TGIF1, CMTM7, GXYLT1, ULK1, ANGPTL4, CYSLTR1, ARL2BP, MRPL27, SLCO2A1, HYCC1, AZGP1, SIRT2, BAG5, TXNDC12, PALM, UQCRC1, SPARC, TM9SF1, BCR, FLYWCH2, TBC1D25, DNAJC18, WSCD1, PMAIP1, CDK11A, BLCAP, CDK2AP2, TCEA2, CD59, PSMC3IP, AFAP1L1, ALDH1B1, GABARAPL1, CD151, ISX, USP2, POC1B, HES1, GIGYF2, GPR4, SRSF5, FAM43A, TSPAN8, ZNF410, AGPAT2, GNG12, PTPRB, PKIG, MLF2, PSMB4, SCFD2, FHL1, RGP1, EHF, PTGR3, XAF1, VPS25, MYH9, CSRP2, ELMO1, S100A12, PPIC, DNAJA1, PPP1R15B, AAK1, SLC2A3, CCDC57, TBC1D7, IRF2BP1, CDK5RAP3, TUBB, CAVIN3, FZD4, GPBP1, RORA, SUPV3L1, RFT1, PSMC2, SYS1, KCNN4, RABGAP1L, B9D1, CLRN3, F12, TSPAN9, TPP1, P4HB, SH3BGRL, EIF4E, GEM, EGFL7, UBB, ILF2, NCSTN, TGFBI, CLDN7, CDX1, HIF1A, LRRC32, CXCL2, TMEM106B, ZER1, TSPAN2, COMMD6, PREX1, FLOT1, MAZ, MMRN2, ACSL5, HIVEP3, MXD1, NEURL1B, AEBP1, EFNA1, NRP2, MNT, LEF1, EIF1, RNF139, PXN, ICAM1, RPUSD3, TCN2, MSL3, HES4, TUBGCP4, ADCY4, EIF4G2, MEGF8, FBXO22, IL6, NETO2, RBM7, GPR146, ZNF385D, CEBPD, ACTC1, RET, HACL1, ALG12, ARHGAP27, TAPBP, TEC, CACNG8, SUB1, ST3GAL1, LZTFL1, WBP2, AKT3, FLRT2, ZWINT, LIMS2, ERAL1, TMEM176B, NEIL2, SQSTM1, SDC4, PHGR1, PRDM8, PLEKHG1, SCHIP1, SRSF2, LDHA, CREM, MLC1, BCL6, DUSP23, TMPRSS11B, SWAP70, TSPAN4, AFF1, RRBP1, AGPAT5, MAP4K3, AP1G2, CNOT8, LTC4S, MDK, FABP5, DDX6, AMPH, MCL1, BAG3, ST8SIA4, CACYBP, VPS13A, GSTK1, SASH1, TFF3, POLDIP2, JMJD1C, CDH5, COX6A1, CNR2, P2RY6, PLAU, BCAS2, MAD2L1BP, ZNF85, EPB41L3, FOXD2, FTL, ITGB1, ACSL1, LY6G6D, RBM6, GPRC5A, ITGA5, ZDHHC1, PNRC1, CD68, SERPINA1, VCAM1, PGM2, HBP1, VKORC1, TPM2, MTA3, RIPOR1, HDAC3, PAPLN, MAFF, VDAC2, APBB2, MRGPRF, ZDHHC12, HSP90AB1, IL1R1, RFXAP, GIPR, DLGAP4, LAP3, CDA, MCM6, NARF, CDH13, HOXA7, ZYX, DNM3, LPAR6, VWF, BGN, HDGF, UBE2J1, LEFTY1, MOGAT3, PPARG, TRIM2, RAPGEF2, NAA38, YARS1, ITGA7, ASS1, FIZ1, ALDH2, GJA4, CCNL2, GDE1, MTMR11, ATP8B1, RAD50, CLDN2, DCAKD, POLR2H, CALB1, CD82, OLFM1, PLCD4, COPS8, FUS, JUN, CRK, SSH1, GADD45B, FBLN2, AOC3, MGAT4A, PTPRG, HSPA1A, RARB, F2RL3, SLC33A1, SLC5A1, DCAF7, WDR45, LEPROTL1, ZFP36L2, GTF2H1, MCAM, AOAH, EIF5, MACC1, PCBP2, HLA-DMA, HTATIP2, VCP, TRIOBP, FLNA, HNF4G, CLEC14A, CWC22, GLO1, PLCD1
Column: Table6.xlsx-CMS3-Unnamed_0
Caption: Click here for additional data file

Paper: PMC8669944 (part 3 of 4)
